Paper: PMC11031869
Gene lists read by software from the paper's tables and supplementary files (Rummagene). Names were converted to human gene symbols, whatever the organism studied; row order is not kept.

Column: 40001_2024_1799_MOESM1_ESM.docx-0-Gene
Genes (6): COL6A1, FGFR1, GNLY, HSPG2, IGF2, MMP9

Column: 40001_2024_1799_MOESM1_ESM.docx-1-ID; 40001_2024_1799_MOESM1_ESM.docx-1-gene_name
Genes (95): ABCA1, ADGRG1, ARK2C, ATP9A, ATXN7, B4GALT5, BNC2, BTLA, CCDC124, CEBPB, CHRFAM7A, CHST2, CLU, COL6A1, CRISPLD2, CSTF2T, CTAGE15, EEF1B2, EFCAB7, ENC1, EPS8, ERBB2, EVC2, FAS, FGFBP2, FGFR1, GFI1B, GNLY, GPR153, GSDMB, GZMB, HBM, HLA-DRB5, HSPG2, IGF2, IL33R, IRS2, ITGB3, JDP2, JHY, KCNE1, KCNE3, KIAA1328, KIR2DL1, KIR2DS4, LRRC75A, LRRN3, MEST, METRNL, MLC1, MMP9, MPL, MYEF2, MYH3, NCR1, NECTIN1, NELL2, NLGN2, NPRL3, NRGN, NUDT2, NUDT7, OASL, OLFM1, OTUD7A, PDCD5, PDXP, PEG10, PLEKHF1, PRF1, PTGDS, PTGFRN, PTPRO, RPL17, SH2D1B, SH2D2A, SHARPIN, SLA2, SMIM1, SPON2, ST20-MTHFS, SYTL3, TESC, TK2, TMEM158, TNNI2, TPM2, TSC22D2, TSC22D3, TTC38, UACA, WLS, ZC2HC1A, ZNF135, ZNF257
